Paper: PMC9913578
Source: Rummagene, which extracts columns of genes from supplementary tables. Genes are given as human symbols even where the study used another organism, and not in the table's order.

Column: cancers-15-00597.nxml--Unnamed_0
Genes (8): CXCL13 MUC1 CD83 PECAM1 FOXP3 CD8A FUT4 CD4
